Gene lists read by software from the paper's tables and supplementary files (Rummagene). Names were converted to human gene symbols, whatever the organism studied; row order is not kept.

Genes (14): IFIH1, NMI, SAMHD1, PARP14, SAMD9L, GBP4, LAP3, IRF2, UBE2L6, CXCL11, CXCL10, PARP12, B2M, DDX60
Column: CAM4-9-8186.nxml--Gene
Caption: To determine measures of association between the 15**2**  Univariate Cox analysis for survival‐predicted value of genes (top15)GBP4IRF2UBE2L6NMIPARP12SAMD9LLAP3B2MSAMHD1IFIH1CXCL11CXCL10HLA‐DRB1DDX60PARP14

Genes (152): GPR18, USP18, SAMD9L, GZMA, IRF5, IL15, TAPBP, CXCL9, CD69, RIGI, IL15RA, CD86, IL4R, JAK2, TXNIP, PIM1, PTPN6, LAP3, CCL2, FGL2, CD38, NLRC5, CFB, GBP4, UBE2L6, HLA-DQA1, ICAM1, ITGB7, IFNAR2, SP110, NFKB1, MYD88, BANK1, IRF7, SOD2, FPR1, PSMB8, LY6E, IFIT3, CIITA, CD74, XCL1, CASP3, IFIT2, TNFAIP3, ISOC1, LCP2, SERPING1, SLC25A28, APOL6, PSME1, SECTM1, IL10RA, XAF1, ISG15, IRF8, IRF2, HLA-DRB1, PSMB2, HELZ2, OAS3, CASP7, NMI, LGALS3BP, EIF4E3, PTPN2, B2M, OASL, TNFSF10, CD40, PSMB9, SOCS3, TRAFD1, OAS2, IFI30, CCL7, IFI44, IFI44L, MVP, IL6, IFIH1, RBCK1, SLAMF7, CSF2RB, IRF1, IL2RB, SOCS1, FAS, ZBP1, CMKLR1, IRF9, BATF2, DHX58, HLA-A, PML, RIPK2, TRIM26, PSMA3, TAP1, EPSTI1, CCL5, CXCL10, CMPK2, VAMP8, TRIM14, CD274, RSAD2, STAT3, MX1, ZNFX1, CASP4, SELP, TNFAIP2, TRIM21, PSME2, HERC6, WARS1, C1R, PARP12, HLA-DMA, SAMHD1, GCH1, IFI35, LYSMD2, BST2, STAT4, P2RY14, IL7, PARP14, PSMB10, RTP4, NCOA3, IFITM3, STAT2, IFI27, DDX60, HLA-B, CASP8, KLRK1, STAT1, IDO1, OGFR, NFKBIA, C1S, CXCL11, VAMP5, VCAM1, IFITM2, ST8SIA4, CASP1, FCGR1A, IL18BP
Column: CAM4-9-8186-s017.xlsx-Supplementary_file_13-Interferon_Gamma_Response_gene_set_enriched_in_high_immune_score_group_via_GSEA; CAM4-9-8186-s018.xlsx-Sheet1-Univariate_Cox_regression_analysis_of_IFNγ_response-related_geneset
Caption: the signaling pathway of IFNγ response were obtained for further analysis (Figure 3B; File **S13**)  Supplementary Material  Click here for additional data file

Paper: PMC7643661
